Paper: PMC12032686
Gene lists read by software from the paper's tables and supplementary files (Rummagene). Names were converted to human gene symbols, whatever the organism studied; row order is not kept.

Column: 12967_2025_Article_6452.nxml-Table_1-Gene_name
Genes (14): AFM, AMBP, APCS, C2, C6, C8A, CPB2, F2, FGB, FGG, KLKB1, PLG, RBP4, VTN

Column: 12967_2025_6452_MOESM3_ESM.xlsx-non-DM-Gene_Name
Genes (605): A1BG, A2M, ABI3BP, ACP2, ACTA2, ACTB, ACTG1, ADA2, ADGRB2, AEBP1, AFM, AGA, AGRN, AGT, AHSG, ALB, ALCAM, ALDH1A1, ALDH3A1, ALDH9A1, ALDOA, ALOX12B, AMBP, ANG, ANXA2, APCS, APLP1, APLP2, APOA1, APOA2, APOA4, APOB, APOC1, APOC2, APOC3, APOD, APOE, APOH, APOL1, APP, ARG1, ASAH1, ASPRV1, ATP5F1A, ATP5F1B, ATP6AP1, ATRN, AZGP1, B2M, B3GALNT1, B3GAT3, B4GALT1, B4GAT1, BASP1, BCAM, BCAN, BCHE, BLMH, BLVRB, BPNT2, BTD, C1QA, C1QB, C1QC, C1R, C1RL, C1S, C2, C3, C4A, C4B, C5, C6, C7, C8A, C8B, C8G, C9, CA2, CA3, CACHD1, CADM1, CADM2, CADM4, CALM1, CALML3, CALML5, CALR, CANT1, CAPN1, CASP14, CAT, CCL14, CCL16, CCN2, CD14, CD163, CD44, CD59, CDH13, CDH2, CDH6, CDHR1, CDSN, CFB, CFD, CFH, CFHR1, CFHR2, CFHR3, CFI, CFL1, CHGA, CHGB, CHI3L1, CHL1, CHRDL1, CKB, CLEC3B, CLN5, CLSTN1, CLSTN2, CLSTN3, CLU, CLUL1, CNDP1, CNTN1, CNTN2, CNTN4, COL18A1, COL1A1, COL1A2, COL2A1, COL4A2, COL6A1, COL6A2, COL6A3, COL9A1, COL9A2, COL9A3, COLEC12, CP, CPA4, CPAMD8, CPB2, CPE, CPN2, CPQ, CPVL, CREG1, CRISP3, CRP, CRTAC1, CRYAA, CRYAB, CRYBB1, CRYBB2, CRYGC, CRYGD, CRYGS, CSPG5, CST3, CST6, CSTA, CSTB, CTBS, CTSA, CTSB, CTSD, CTSF, CTSH, CTSL, CTSZ, CUTA, CYP21A2, DAG1, DCD, DCN, DDR1, DIPK1C, DKK3, DNASE2, DPP7, DSC1, DSC2, DSC3, DSG1, DSG2, DSP, ECM1, EEF1A1, EFEMP1, EFEMP2, EFNA1, EGFLAM, EIF4A1, EMILIN1, ENO1, ENO2, ENPP2, EPDR1, EPPK1, ERAP1, F10, F12, F2, F5, F9, FABP5, FAM3C, FBLN1, FBLN5, FBN1, FCGBP, FETUB, FGA, FGB, FGFBP2, FGFR1, FGG, FITM1, FLG, FLG2, FMOD, FN1, FRZB, FSTL1, FSTL4, FSTL5, FTH1, FTL, FUCA1, FUCA2, GAA, GALC, GALNT1, GALNT10, GALNT2, GANAB, GAPDH, GAS6, GBA1, GC, GDF11, GGCT, GGH, GIGYF2, GLA, GLRX, GLUL, GM2A, GNPTG, GNS, GOLIM4, GOLM1, GOT1, GPC1, GPI, GPNMB, GPR37, GPR37L1, GPX3, GRIA4, GSDMA, GSN, GSR, GSS, GSTP1, GUCA2A, H2BC12, H3C1, H4C1, HABP2, HBA1, HBB, HEPH, HEXA, HEXB, HGFAC, HLA-A, HMCN1, HNRNPA2B1, HP, HPX, HRG, HRNR, HS6ST1, HSP90AA1, HSPA13, HSPA1A, HSPA5, HSPA8, HSPB1, HSPG2, HTRA1, HYOU1, ICAM1, ICOSLG, IDS, IGFALS, IGFBP2, IGFBP3, IGFBP4, IGFBP5, IGFBP6, IGFBP7, IGLL1, IL1RAP, IL6ST, IMPG1, IMPG2, ISLR, ITIH1, ITIH2, ITIH3, ITIH4, ITIH5, JCHAIN, JUP, KERA, KLK11, KLK6, KLKB1, KNG1, KPRP, KRT1, KRT10, KRT12, KRT13, KRT14, KRT16, KRT17, KRT19, KRT2, KRT23, KRT31, KRT4, KRT5, KRT6A, KRT6B, KRT72, KRT77, KRT78, KRT80, KRT85, KRT86, KRT9, L1CAM, LAMB2, LAMC1, LAMP1, LAMP2, LBP, LCN1, LCN2, LCP1, LDHA, LDHB, LECT2, LEFTY2, LGALS1, LGALS3, LGALS3BP, LGALS7, LMAN2, LMNA, LORICRIN, LOXL1, LRG1, LRIT1, LRP1, LRP2, LRRC4B, LSAMP, LTA4H, LTBP2, LTBP3, LTF, LUM, LYZ, MAN1A1, MAN1C1, MAN2A1, MAN2A2, MAN2B2, MANBA, MANSC1, MDH1, MEGF10, MEGF8, METRN, MFAP2, MFGE8, MGP, MIF, MINPP1, MMP2, MSLN, MSN, MST1, MSTN, MUCL1, MXRA7, MYH16, MYOC, NAGA, NAGLU, NCAM1, NCCRP1, NECTIN1, NEGR1, NELL2, NEO1, NEU1, NFASC, NID1, NID2, NPC2, NPTX1, NPTX2, NRCAM, NRP1, NRXN3, NTM, NUCB1, NUCB2, NUDT5, OAF, OGN, OLFM1, OLFM2, OMD, OMG, OPTC, ORM1, ORM2, P4HB, PAM, PAPLN, PAPPA2, PCOLCE, PCSK1N, PDIA3, PEBP1, PEBP4, PFN1, PGAM1, PGK1, PGLYRP2, PIK3IP1, PIP, PKM, PKP1, PLA2G15, PLBD2, PLD3, PLG, PLOD1, PLOD3, PLTP, PLXDC2, PLXNB2, POF1B, POMGNT1, PON1, PPIA, PPIB, PPT1, PRCP, PRDX1, PRDX5, PRDX6, PRELP, PRG4, PRKCSH, PRNP, PROCR, PROS1, PRSS35, PSAP, PSMA3, PSMA6, PSMA7, PTGDS, PTMA, PTPRS, PTPRZ1, QPCT, QSOX1, RARRES2, RBM25, RBP3, RBP4, REG1A, RELN, RNASE1, RNASE4, RNASET2, RNH1, RS1, RTBDN, RTN4R, S100A14, S100A7, S100A8, S100A9, SAA4, SBSN, SCG2, SCG3, SCUBE1, SDF4, SELENBP1, SELENOP, SELL, SEMA3A, SEMA3B, SEMA3F, SEMA4B, SEMA7A, SERPINA1, SERPINA12, SERPINA3, SERPINA4, SERPINA5, SERPINA6, SERPINA7, SERPINB1, SERPINB12, SERPINB3, SERPINB5, SERPINB6, SERPINC1, SERPIND1, SERPINE2, SERPINF1, SERPINF2, SERPING1, SERPINI1, SEZ6, SEZ6L2, SFRP1, SFRP2, SGCE, SH3BGRL3, SHBG, SIAE, SIRPA, SLC3A2, SMPD1, SMPDL3A, SNED1, SOD1, SOD3, SORCS1, SPARC, SPARCL1, SPOCK1, SPOCK2, SPON1, SPP1, STC2, SYPL1, SZT2, TF, TFPI2, TGFB2, TGFBI, TGM1, TGM3, TGOLN2, THBS4, TIMP1, TIMP2, TIMP3, TKT, TMEM198, TNR, TPI1, TPM3, TPP1, TSKU, TTR, TUBA1B, TUBB, TXN, TYRP1, UBB, VASN, VAT1, VCAM1, VCAN, VGF, VIM, VSIG4, VSTM2A, VSTM2B, VTN, VWA1, WFDC2, WFIKKN2, WIF1, XYLT1, YWHAQ, YWHAZ

Column: 12967_2025_6452_MOESM3_ESM.xlsx-non-DR-Gene_Name
Genes (577): A1BG, A2M, ABI3BP, ACP2, ACTA2, ACTB, ACTG1, ADA2, AEBP1, AFM, AGRN, AGT, AHSG, ALB, ALDH1A1, ALDH3A1, ALDH9A1, ALDOA, ALOX12B, AMBP, ANG, ANGPTL1, ANGPTL7, ANXA2, APCS, APLP1, APLP2, APOA1, APOA2, APOA4, APOB, APOC1, APOC2, APOC3, APOD, APOE, APOH, APOL1, APP, ARG1, ASAH1, ASPRV1, ATP5F1A, ATP5F1B, ATP6AP1, ATRN, AZGP1, B2M, B3GALNT1, B3GAT3, B4GALT1, B4GAT1, BASP1, BCAM, BCAN, BCHE, BLMH, BPNT2, BTD, C1QA, C1QB, C1QC, C1R, C1RL, C1S, C2, C3, C4A, C4B, C5, C6, C7, C8A, C8B, C8G, C9, CA2, CA3, CACHD1, CADM1, CADM2, CADM4, CALM1, CALML3, CALML5, CALR, CANT1, CAPN1, CASP14, CAT, CBR1, CCL14, CCL16, CCN2, CD14, CD163, CD44, CD59, CDH13, CDH2, CDH6, CDHR1, CDON, CDSN, CFB, CFD, CFH, CFHR1, CFHR2, CFHR3, CFI, CFL1, CHGA, CHGB, CHI3L1, CHL1, CHRDL1, CKB, CLEC3B, CLN5, CLSTN1, CLSTN2, CLSTN3, CLU, CLUL1, CNDP1, CNTN1, COCH, COL18A1, COL1A1, COL1A2, COL2A1, COL4A2, COL6A1, COL6A3, COL9A2, COL9A3, COLEC12, CP, CPAMD8, CPB2, CPE, CPN2, CPQ, CPVL, CREG1, CRISP3, CRP, CRTAC1, CRYAA, CRYAB, CRYBA1, CRYBA4, CRYBB1, CRYBB2, CRYGC, CRYGD, CRYGS, CSPG5, CST3, CST6, CSTA, CSTB, CTBS, CTSA, CTSB, CTSD, CTSF, CTSH, CTSL, CTSZ, CUTA, CYP21A2, DAG1, DBI, DCD, DCN, DDR1, DIPK1C, DKK3, DNASE2, DPP7, DSC1, DSC2, DSC3, DSG1, DSG2, DSP, ECM1, EEF1A1, EFEMP1, EFEMP2, EFNA1, EIF4A1, EMILIN1, ENO1, ENO2, ENPP2, EPDR1, EPPK1, ERAP1, EXTL2, F10, F12, F2, F5, F9, FABP5, FAM3C, FBLN1, FBLN5, FBN1, FCGBP, FETUB, FGA, FGB, FGFBP2, FGFR1, FGG, FLG, FLG2, FMOD, FN1, FRZB, FSTL1, FSTL4, FSTL5, FTH1, FTL, FUCA1, FUCA2, GAA, GALC, GALNT10, GALNT2, GANAB, GAPDH, GAS6, GBA1, GC, GGCT, GGH, GIGYF2, GLA, GLRX, GLUL, GM2A, GNPTG, GNS, GOLIM4, GOLM1, GPC1, GPI, GPLD1, GPNMB, GPR37, GPR37L1, GPX3, GRIA4, GSN, GSR, GSS, GSTP1, H2BC12, H4C1, HABP2, HBA1, HBB, HEPH, HEXA, HEXB, HP, HPX, HRG, HRNR, HSP90AA1, HSP90AB1, HSPA13, HSPA1A, HSPA5, HSPA8, HSPB1, HSPG2, HTRA1, ICOSLG, IDS, IGFALS, IGFBP2, IGFBP3, IGFBP4, IGFBP5, IGFBP6, IGFBP7, IGLL1, IL1RAP, IL6ST, IMPG1, IMPG2, ISLR, ITIH1, ITIH2, ITIH3, ITIH4, ITIH5, JCHAIN, JUP, KERA, KLK11, KLKB1, KNG1, KPRP, KRT1, KRT10, KRT13, KRT14, KRT16, KRT17, KRT19, KRT2, KRT31, KRT4, KRT5, KRT6A, KRT6B, KRT77, KRT78, KRT79, KRT80, KRT85, KRT86, KRT9, L1CAM, LAMB2, LAMC1, LAMP1, LAMP2, LBP, LCAT, LCN1, LCN2, LCP1, LDHA, LDHB, LECT2, LEFTY2, LGALS1, LGALS3, LGALS3BP, LGALS7, LMAN2, LMNA, LOXL1, LRG1, LRIT1, LRP1, LRP2, LRRC4B, LSAMP, LTBP2, LTBP3, LTF, LUM, LYZ, MAN1A1, MAN1C1, MAN2A1, MANBA, MANSC1, MDH1, MEGF8, METRN, MFAP2, MFGE8, MGP, MIF, MINPP1, MMP2, MSLN, MSN, MST1, MSTN, MUCL1, MXRA7, MYH16, MYOC, NAGA, NAGLU, NCAM1, NCCRP1, NECTIN1, NEGR1, NELL2, NEO1, NEU1, NFASC, NID1, NPC2, NPTX1, NPTX2, NRCAM, NRP1, NRXN3, NTM, NUCB1, NUCB2, OAF, OGN, OLFM1, OLFM2, OMD, OMG, OPTC, ORM1, ORM2, PAM, PAPLN, PAPPA2, PCOLCE, PCSK1N, PDIA3, PEBP1, PEBP4, PEPD, PFN1, PGAM1, PGK1, PGLYRP2, PIK3IP1, PIP, PKM, PKP1, PLA2G15, PLBD2, PLD3, PLG, PLOD1, PLOD3, PLTP, PLXDC2, PLXNB2, POF1B, POMGNT1, PON1, PPIA, PPT1, PRCP, PRDX1, PRDX5, PRDX6, PRELP, PRG4, PRKCSH, PRNP, PROCR, PROS1, PRSS35, PSAP, PSMA3, PTGDS, PTMA, PTPRS, PTPRZ1, QPCT, QSOX1, RARRES2, RBM25, RBP3, RBP4, REG1A, RELN, RNASE1, RNASE4, RNASET2, RNH1, RS1, RTBDN, RTN4R, S100A14, S100A7, S100A8, S100A9, SAA4, SBSN, SCG2, SCG3, SCUBE1, SDF4, SELENBP1, SELENOP, SELL, SEMA3A, SEMA3B, SEMA3F, SEMA4B, SEMA6A, SEMA7A, SERPINA1, SERPINA12, SERPINA3, SERPINA4, SERPINA5, SERPINA6, SERPINA7, SERPINB12, SERPINB3, SERPINB6, SERPINC1, SERPIND1, SERPINE2, SERPINE3, SERPINF1, SERPINF2, SERPING1, SERPINI1, SEZ6, SEZ6L2, SFRP1, SFRP2, SGCE, SHBG, SIAE, SIRPA, SLC3A2, SMPD1, SMPDL3A, SNED1, SOD1, SOD3, SORCS1, SPARC, SPARCL1, SPOCK1, SPOCK2, SPON1, SPP1, SYPL1, SZT2, TF, TGFB2, TGFBI, TGM1, TGM3, TGOLN2, THBS4, TIMP1, TIMP2, TIMP3, TKT, TMEM198, TNR, TPI1, TPM3, TPP1, TSKU, TTR, TUBA1B, TUBB, TXN, TYRP1, UBB, VASN, VAT1, VCAM1, VCAN, VGF, VIM, VSIG4, VSTM2A, VTN, VWA1, WFDC2, WFIKKN2, WIF1, YWHAE, YWHAG, YWHAQ, YWHAZ

Column: 12967_2025_6452_MOESM3_ESM.xlsx-NPDR-Gene_Name
Genes (600): A1BG, A2M, ABI3BP, ACP2, ACTA2, ACTB, ACTG1, ADA2, ADGRB2, ADIPOQ, AEBP1, AFM, AGA, AGRN, AGT, AHSG, ALB, ALDH1A1, ALDH3A1, ALDOA, ALDOC, ALOX12B, AMBP, ANG, ANXA2, AOC3, APCS, APLP1, APLP2, APOA1, APOA2, APOA4, APOB, APOC1, APOC2, APOC3, APOD, APOE, APOF, APOH, APOL1, APOM, APP, ARG1, ASAH1, ASPRV1, ATP5F1A, ATP5F1B, ATP6AP1, ATRN, AZGP1, B2M, B3GAT3, B4GALT1, B4GAT1, BASP1, BCAM, BCAN, BCHE, BLMH, BLVRB, BPNT2, BTD, BTN2A1, C1QA, C1QB, C1QC, C1QTNF5, C1R, C1RL, C1S, C2, C3, C4A, C4B, C4BPA, C5, C6, C7, C8A, C8B, C8G, C9, CA1, CA2, CA3, CACHD1, CADM1, CADM2, CADM4, CALM1, CALML5, CALR, CANT1, CAPN1, CARTPT, CASP14, CAT, CCL14, CCL16, CCN2, CD14, CD163, CD44, CD59, CD5L, CDH1, CDH13, CDH2, CDH6, CDHR1, CDON, CDSN, CFB, CFD, CFH, CFHR1, CFHR2, CFHR3, CFI, CFL1, CHGA, CHGB, CHI3L1, CHL1, CHRDL1, CLEC3B, CLN5, CLSTN1, CLSTN2, CLSTN3, CLU, CLUL1, CNDP1, CNTN1, CNTN4, COL18A1, COL1A1, COL1A2, COL2A1, COL4A2, COL6A1, COL6A2, COL6A3, COL9A1, COL9A2, COL9A3, COLEC12, CP, CPAMD8, CPB2, CPE, CPN1, CPN2, CPQ, CPVL, CREG1, CRISP3, CRP, CRTAC1, CRYBB2, CRYGC, CRYGS, CSPG5, CST3, CST6, CSTA, CSTB, CTBS, CTSA, CTSB, CTSD, CTSF, CTSH, CTSL, CTSZ, CUTA, CYP21A2, DAG1, DBI, DCD, DCN, DDR1, DEFA1, DIPK1C, DKK3, DNASE2, DPP7, DSC1, DSC2, DSC3, DSG1, DSG2, DSP, ECM1, EEF1A1, EFEMP1, EFEMP2, EFNA1, EGFLAM, EIF4A1, EMILIN1, ENO1, ENO2, ENPP2, EPDR1, EPPK1, ERAP1, EXTL2, F10, F12, F13A1, F13B, F2, F5, F9, FABP1, FABP5, FAM3C, FBLN1, FBLN5, FBN1, FCGBP, FCN3, FETUB, FGA, FGB, FGFBP2, FGFR1, FGG, FLG, FLG2, FMOD, FN1, FRZB, FSTL1, FSTL4, FSTL5, FTH1, FTL, FUCA1, FUCA2, GAA, GALC, GALNT10, GALNT2, GANAB, GAPDH, GAS6, GBA1, GC, GDF11, GGCT, GGH, GLA, GLRX, GLUL, GM2A, GNPTG, GNS, GOLIM4, GOLM1, GOT1, GPC1, GPI, GPLD1, GPNMB, GPR37, GPR37L1, GPX3, GRIA4, GSDMA, GSN, GSR, GSS, GSTP1, GUCA2A, H2BC12, H4C1, HABP2, HBA1, HBB, HEPH, HEXA, HEXB, HGFAC, HLA-A, HMCN1, HP, HPR, HPX, HRG, HRNR, HSP90AA1, HSPA13, HSPA1A, HSPA5, HSPA8, HSPB1, HSPG2, HTRA1, ICAM1, ICOSLG, IDS, IGFALS, IGFBP2, IGFBP3, IGFBP4, IGFBP5, IGFBP6, IGFBP7, IGLL1, IL1RAP, IL6ST, IMPG1, IMPG2, ISLR, ITIH1, ITIH2, ITIH3, ITIH4, ITIH5, JCHAIN, JUP, KERA, KLK11, KLKB1, KNG1, KPRP, KRT1, KRT10, KRT13, KRT14, KRT16, KRT17, KRT19, KRT2, KRT5, KRT6A, KRT6B, KRT72, KRT77, KRT78, KRT79, KRT80, KRT85, KRT86, KRT9, L1CAM, LAMB2, LAMC1, LAMP2, LBP, LCAT, LCN1, LCN2, LCP1, LDHA, LDHB, LECT2, LEFTY2, LGALS1, LGALS3BP, LGALS7, LMAN2, LMNA, LORICRIN, LOXL1, LRG1, LRIT1, LRP1, LRP2, LRRC4B, LSAMP, LTBP2, LTBP3, LTF, LUM, LYPD3, LYZ, MAN1A1, MAN1C1, MAN2A1, MAN2A2, MANBA, MANSC1, MASP2, MDH1, MEGF10, MEGF8, METRN, MFAP2, MFGE8, MGP, MIF, MINPP1, MMP2, MSLN, MSN, MST1, MSTN, MUCL1, MXRA7, MYH16, MYOC, NAGA, NAGLU, NBL1, NCAM1, NCCRP1, NECTIN1, NEGR1, NELL2, NEO1, NEU1, NFASC, NID1, NID2, NPC2, NPTX1, NPTX2, NRCAM, NRP1, NRXN3, NTM, NUCB1, NUCB2, OAF, OGN, OLFM1, OLFM2, OMD, OMG, OPTC, ORM1, ORM2, P4HB, PAM, PAPLN, PAPPA2, PCOLCE, PCSK1N, PCSK2, PCSK5, PDIA3, PEBP1, PEBP4, PEPD, PFN1, PGK1, PGLYRP2, PIK3IP1, PIP, PKM, PKP1, PLA2G15, PLBD2, PLD3, PLG, PLOD1, PLTP, PLXDC2, PLXNB2, POF1B, POMGNT1, PON1, PPIA, PPT1, PRCP, PRDX1, PRDX2, PRDX6, PRELP, PRG4, PRKCSH, PRNP, PROCR, PROS1, PRSS35, PSAP, PSMA3, PSMA6, PTGDS, PTMA, PTPRS, PTPRZ1, QPCT, QSOX1, RARRES1, RARRES2, RBM25, RBP3, RBP4, REG1A, RELN, RNASE1, RNASE4, RNASET2, RS1, RTBDN, RTN4R, S100A7, S100A8, S100A9, SAA4, SBSN, SCG2, SCG3, SCUBE1, SDF4, SELENBP1, SELENOP, SELL, SEMA3A, SEMA3B, SEMA3F, SEMA4B, SEMA6A, SEMA7A, SERPINA1, SERPINA3, SERPINA4, SERPINA5, SERPINA6, SERPINA7, SERPINB1, SERPINB12, SERPINB3, SERPINB6, SERPINC1, SERPIND1, SERPINE2, SERPINE3, SERPINF1, SERPINF2, SERPING1, SERPINI1, SEZ6, SFRP1, SFRP2, SGCE, SHBG, SIAE, SIRPA, SLC3A2, SLPI, SMPD1, SMPDL3A, SNED1, SOD1, SOD3, SORCS1, SPARC, SPARCL1, SPOCK1, SPOCK2, SPON1, SPP1, STC1, STC2, SZT2, TF, TFRC, TGFB2, TGFBI, TGM1, TGM3, TGOLN2, THBS4, TIMP1, TIMP2, TIMP3, TKT, TMEM198, TMSB4X, TNR, TPI1, TPM3, TPP1, TSKU, TTR, TUBA1B, TXN, TYRP1, UBB, VASN, VAT1, VCAM1, VCAN, VGF, VIM, VSTM2A, VTN, VWA1, WFDC2, WFIKKN2, WIF1, YWHAG, YWHAQ, YWHAZ

Column: 12967_2025_6452_MOESM3_ESM.xlsx-PDR-Gene_Name
Genes (587): A1BG, A2M, ABI3BP, ACP2, ACTA2, ACTB, ACTG1, ADA2, ADGRB2, ADIPOQ, AEBP1, AFM, AGA, AGRN, AGT, AHSG, ALB, ALCAM, ALDH1A1, ALDH3A1, ALDOA, ALDOC, ALOX12B, AMBP, AMY2A, ANG, ANGPTL7, ANXA2, AOC3, APCS, APLP1, APLP2, APOA1, APOA2, APOA4, APOB, APOC1, APOC2, APOC3, APOD, APOE, APOF, APOH, APOL1, APOM, APP, ARG1, ASAH1, ATP5F1B, ATP6AP1, ATRN, AZGP1, B2M, B3GNT9, B4GALT1, B4GAT1, BASP1, BCAM, BCAN, BCHE, BLMH, BLVRB, BPNT2, BTD, C1QA, C1QB, C1QC, C1QTNF5, C1R, C1RL, C1S, C2, C3, C4A, C4B, C4BPA, C5, C6, C7, C8A, C8B, C8G, C9, CA1, CA3, CACHD1, CADM1, CADM2, CALM1, CALML5, CALR, CASP14, CAT, CBR1, CCL14, CCL16, CD14, CD163, CD44, CD59, CD5L, CDH1, CDH13, CDH2, CDH5, CDH6, CDHR1, CDON, CDSN, CFB, CFD, CFH, CFHR1, CFHR2, CFHR3, CFI, CFP, CHGA, CHGB, CHI3L1, CHL1, CHRDL1, CLEC3B, CLN5, CLSTN1, CLSTN2, CLU, CLUL1, CNDP1, CNTN1, CNTN4, COL18A1, COL1A1, COL1A2, COL2A1, COL4A2, COL6A1, COL6A3, COL9A2, COL9A3, COLEC12, CP, CPAMD8, CPB2, CPE, CPN1, CPN2, CPQ, CPVL, CREG1, CRISP3, CRP, CRTAC1, CRYBB2, CRYGC, CRYGS, CSPG5, CST3, CST6, CSTA, CSTB, CTBS, CTSA, CTSB, CTSD, CTSF, CTSH, CTSL, CTSZ, CUTA, DAG1, DCD, DCN, DEFA1, DIPK1C, DKK3, DPP7, DSC1, DSC2, DSC3, DSG1, DSG2, DSP, ECM1, EEF1A1, EFEMP1, EFEMP2, EFNA1, ENO1, ENO2, ENPP2, EPDR1, ERAP1, EXTL2, F10, F12, F13A1, F13B, F2, F5, F9, FABP1, FABP5, FAM3C, FBLN1, FBLN5, FBN1, FCGBP, FCN3, FETUB, FGA, FGB, FGFBP2, FGFR1, FGG, FLG, FLG2, FMOD, FN1, FOLR2, FRZB, FSTL1, FSTL4, FSTL5, FTH1, FTL, FUCA1, FUCA2, GAA, GALC, GALNT10, GALNT2, GANAB, GAPDH, GAS6, GBA1, GC, GDF11, GGCT, GGH, GLA, GLRX, GM2A, GNPTG, GNS, GOLIM4, GOLM1, GOT1, GP1BA, GPC1, GPI, GPLD1, GPNMB, GPR37, GPR37L1, GPX3, GRIA4, GSDMA, GSN, GSR, GSS, GSTP1, GUCA2A, H2BC12, H4C1, HABP2, HBA1, HBB, HEPH, HEXA, HEXB, HGFAC, HLA-A, HMCN1, HP, HPR, HPX, HRG, HRNR, HSP90AA1, HSPA13, HSPA1A, HSPA5, HSPA8, HSPB1, HSPG2, HTRA1, ICAM1, ICOSLG, IDS, IGFALS, IGFBP2, IGFBP3, IGFBP4, IGFBP5, IGFBP6, IGFBP7, IGLL1, IL1RAP, IL6ST, IMPG1, IMPG2, ISLR, ITIH1, ITIH2, ITIH3, ITIH4, ITIH5, JCHAIN, JUP, KERA, KLK11, KLK6, KLKB1, KNG1, KPRP, KRT1, KRT10, KRT14, KRT16, KRT17, KRT19, KRT2, KRT5, KRT6A, KRT6B, KRT72, KRT77, KRT78, KRT79, KRT80, KRT86, KRT9, LAMB2, LAMC1, LAMP2, LBP, LCAT, LCN1, LCN2, LCP1, LDHA, LDHB, LECT2, LEFTY2, LGALS1, LGALS3, LGALS3BP, LMAN2, LMNA, LOXL1, LRG1, LRIT1, LRP1, LRP2, LRRC4B, LSAMP, LTA4H, LTBP2, LTBP3, LTF, LUM, LYZ, MAN1A1, MAN1C1, MAN2A1, MAN2A2, MAN2B2, MANBA, MASP2, MBL2, MCAM, MDH1, MEGF10, MEGF8, MFAP2, MFGE8, MGP, MIF, MINPP1, MMP2, MSLN, MSN, MST1, MSTN, MUCL1, MYOC, NAGA, NAGLU, NCAM1, NCCRP1, NECTIN1, NEGR1, NELL2, NEO1, NEU1, NFASC, NID1, NPC2, NPTX1, NPTX2, NRCAM, NRP1, NRXN2, NRXN3, NTM, NUCB1, NUCB2, OAF, OGN, OLFM1, OLFM2, OMD, OMG, OPTC, ORM1, ORM2, OSCAR, PAM, PAPLN, PAPPA2, PCOLCE, PCSK1N, PDIA3, PEBP1, PEBP4, PEPD, PFN1, PGAM1, PGK1, PGLYRP2, PI3, PIK3IP1, PIP, PKM, PKP1, PLA2G15, PLBD2, PLD3, PLG, PLTP, PLXDC2, PLXNB2, POF1B, POMGNT1, PON1, PPIA, PPIB, PPT1, PRAP1, PRCP, PRDX1, PRDX2, PRDX6, PRELP, PRKCSH, PRNP, PROC, PROCR, PROS1, PROZ, PSAP, PSMA3, PSMA6, PSMA7, PTGDS, PTMA, PTN, PTPRS, PTPRZ1, QPCT, QSOX1, RARRES1, RARRES2, RBM25, RBP3, RBP4, REG1A, RELN, RNASE1, RNASE4, RNASET2, RNH1, RS1, RTBDN, RTN4R, S100A14, S100A7, S100A8, S100A9, SAA4, SBSN, SCG2, SCG3, SCUBE1, SDF4, SELENBP1, SELENOP, SELL, SEMA3A, SEMA3B, SEMA3F, SEMA4B, SEMA7A, SERPINA1, SERPINA10, SERPINA3, SERPINA4, SERPINA5, SERPINA6, SERPINA7, SERPINB1, SERPINB12, SERPINB3, SERPINB5, SERPINB6, SERPINC1, SERPIND1, SERPINE2, SERPINE3, SERPINF1, SERPINF2, SERPING1, SERPINI1, SEZ6, SFRP1, SFRP2, SHBG, SIAE, SIRPA, SLC3A2, SMPDL3A, SNED1, SOD1, SOD3, SORCS1, SORCS2, SPARC, SPARCL1, SPOCK1, SPOCK2, SPON1, SPP1, STC1, STC2, SZT2, TF, TFRC, TGFB2, TGFBI, TGM1, TGM3, TGOLN2, THBS4, TIMP1, TIMP2, TIMP3, TKT, TMEM198, TMSB4X, TNC, TNXB, TPI1, TPM3, TPP1, TSKU, TTR, TUBA1B, TUBB, TXN, TYRP1, UBB, VASN, VAT1, VCAM1, VCAN, VGF, VIM, VSIG4, VSTM2A, VTN, VWA1, WFDC2, WFIKKN2, WIF1, YWHAQ, YWHAZ

Column: 12967_2025_6452_MOESM4_ESM.xlsx-blue_module-Gene_name
Genes (192): A2M, ADA2, ADGRB2, AEBP1, AGA, ANG, APLP1, APLP2, APOB, APP, ASAH1, ATP6AP1, B3GAT3, B4GALT1, B4GAT1, BCAN, BTD, C1QB, C1QC, C4BPA, CADM1, CADM2, CADM4, CD59, CDH13, CDH2, CFHR2, CHGA, CHGB, CHL1, CHRDL1, CLSTN1, CLSTN2, CLU, CLUL1, CNDP1, CNTN1, COL18A1, COL6A2, COL6A3, COL9A2, CP, CPE, CPN2, CREG1, CRTAC1, CRYGC, CST3, CTBS, CTSA, CTSF, CTSH, CTSL, CUTA, DAG1, DCN, DKK3, DPP7, ENO2, ENPP2, EPDR1, ERAP1, EXTL2, FAM3C, FGFR1, FMOD, FN1, FRZB, FSTL4, FSTL5, GALC, GALNT10, GALNT2, GANAB, GNPTG, GNS, GOLIM4, GOLM1, GPC1, GRIA4, GSS, HSPA13, HSPG2, HTRA1, ICOSLG, IDS, IGFBP4, IGFBP5, IGFBP6, IL6ST, IMPG1, IMPG2, ISLR, KERA, KLK11, KRT86, L1CAM, LAMB2, LCN1, LCN2, LORICRIN, LRIT1, LRP1, LRP2, LRRC4B, MAN1A1, MAN1C1, MAN2A1, MANSC1, MEGF8, MMP2, MSTN, MYOC, NAGA, NAGLU, NCAM1, NECTIN1, NEO1, NEU1, NFASC, NID1, NPC2, NPTX1, NPTX2, NRCAM, NRP1, NRXN3, NTM, NUCB1, OAF, OGN, OLFM1, OPTC, PAM, PAPLN, PCOLCE, PCSK1N, PIK3IP1, PLA2G15, PLBD2, PLD3, PLXDC2, PLXNB2, PPIA, PPT1, PRDX5, PRKCSH, PRNP, PROS1, PTGDS, PTPRS, QPCT, QSOX1, RBP3, RELN, RTBDN, SCG2, SCUBE1, SDF4, SELENBP1, SEMA3F, SEMA7A, SERPINE2, SERPINI1, SEZ6, SLC3A2, SMPD1, SNED1, SORCS1, SPARCL1, SPOCK1, SPOCK2, SPON1, SPP1, STC2, SZT2, TGFBI, TGOLN2, THBS4, TIMP2, TPM3, TPP1, TSKU, TYRP1, VASN, VCAM1, VCAN, VGF, VWA1, WFIKKN2, WIF1, XYLT1

Column: 12967_2025_6452_MOESM4_ESM.xlsx-brown_module-Gene_name
Genes (62): ALOX12B, ANXA2, ARG1, BLMH, CALM1, CALML5, CAPN1, CASP14, CAT, CD14, CDSN, CFD, CFHR1, COL9A3, CST6, CSTA, DCD, DSC1, DSC3, DSG1, DSP, ECM1, FABP5, FLG2, GBA1, GGH, GLRX, HRNR, IGFBP2, JUP, KPRP, KRT1, KRT10, KRT14, KRT16, KRT17, KRT19, KRT2, KRT5, KRT6A, KRT6B, KRT77, KRT78, KRT79, KRT80, KRT9, LUM, MUCL1, NCCRP1, P4HB, PCSK2, PKP1, PLTP, PRDX1, PROCR, PSMA6, REG1A, S100A14, SBSN, TGM1, TGM3, UBB

Column: 12967_2025_6452_MOESM4_ESM.xlsx-grey_module-Gene_name
Genes (61): ACTA2, ALDH1A1, ALDH3A1, ANGPTL7, APOD, BCAM, BCHE, C1QA, C4A, C4B, CA2, CA3, CCL16, CD44, CDH6, CDON, CHI3L1, CLEC3B, CNTN4, COL1A1, COL4A2, CPVL, CRP, CRYAB, EFNA1, FBLN5, FCGBP, FGFBP2, FTH1, FTL, GM2A, GPI, GSN, GSR, HBA1, HBB, HEPH, ICAM1, IGFBP3, KRT72, LECT2, LEFTY2, LGALS1, LOXL1, LTF, MAN2A2, MEGF10, MFAP2, MGP, MIF, NEGR1, OMG, PEBP4, RBM25, RNASE1, RNASE4, SERPINB1, SERPING1, SOD3, TKT, TNR

Column: 12967_2025_6452_MOESM4_ESM.xlsx-turquoise_module-Gene_name
Genes (204): A1BG, ABI3BP, ACP2, ACTG1, AFM, AGRN, AGT, AHSG, ALB, AMBP, APCS, APOA1, APOA2, APOA4, APOC1, APOC2, APOC3, APOE, APOH, APOL1, ATP5F1B, ATRN, AZGP1, B2M, BASP1, BPNT2, C1R, C1RL, C1S, C2, C3, C5, C6, C7, C8A, C8B, C8G, C9, CACHD1, CALR, CCL14, CDHR1, CFB, CFH, CFHR3, CFI, CLN5, COL1A2, COL2A1, COL6A1, COLEC12, CPAMD8, CPB2, CPQ, CRYBB2, CRYGS, CSPG5, CTSB, CTSD, CTSZ, DBI, DIPK1C, DNASE2, DSC2, DSG2, EFEMP1, EFEMP2, ENO1, F12, F2, F5, F9, FBLN1, FBN1, FETUB, FGA, FGB, FGG, FSTL1, FUCA1, FUCA2, GAA, GAPDH, GAS6, GC, GLA, GPLD1, GPNMB, GPR37, GPR37L1, GPX3, GSTP1, GUCA2A, HABP2, HEXA, HEXB, HGFAC, HP, HPX, HRG, HSPA5, IGFALS, IGFBP7, IGLL1, IL1RAP, ITIH1, ITIH2, ITIH3, ITIH4, ITIH5, JCHAIN, KLKB1, KNG1, LAMC1, LAMP2, LBP, LCP1, LDHA, LDHB, LGALS3BP, LMAN2, LRG1, LSAMP, LTBP2, LTBP3, MAN2B2, MANBA, MDH1, METRN, MFGE8, MINPP1, MSLN, MST1, MXRA7, NELL2, NUCB2, OLFM2, OMD, ORM1, ORM2, PAPPA2, PEBP1, PEPD, PGAM1, PGK1, PGLYRP2, PIP, PKM, PLG, PLOD1, POMGNT1, PON1, PPIB, PRCP, PRDX6, PRELP, PSAP, PTMA, PTPRZ1, RARRES2, RBP4, RNASET2, RS1, RTN4R, SAA4, SCG3, SELL, SEMA3A, SEMA3B, SEMA4B, SERPINA1, SERPINA3, SERPINA4, SERPINA5, SERPINA6, SERPINA7, SERPINB12, SERPINB6, SERPINC1, SERPIND1, SERPINF1, SERPINF2, SFRP1, SFRP2, SHBG, SIAE, SIRPA, SMPDL3A, SOD1, SPARC, TF, TGFB2, TIMP1, TIMP3, TMEM198, TMSB4X, TPI1, TTR, TXN, VIM, VSIG4, VSTM2A, VTN, WFDC2

Column: 12967_2025_6452_MOESM4_ESM.xlsx-yellow_module-Gene_name
Genes (41): ACTB, ALDOA, ASPRV1, CALML3, CD163, CRISP3, CSTB, EEF1A1, EIF4A1, F10, FLG, GGCT, GLUL, H2BC12, H4C1, HSP90AA1, HSPA1A, HSPA8, HSPB1, KLK6, LGALS7, LMNA, LTA4H, LYZ, MSN, NID2, PDIA3, PFN1, POF1B, PSMA3, RNH1, S100A7, S100A8, S100A9, SELENOP, SERPINB3, SERPINB5, TUBA1B, VAT1, YWHAQ, YWHAZ

Column: 12967_2025_6452_MOESM5_ESM.xlsx-candidate_proteins_for_PRM-Gene_name
Genes (95): A1BG, AFM, AGT, AHSG, AMBP, ANXA2, APCS, APLP1, APLP2, APOA1, APOC3, APOH, APOL1, APP, ASAH1, AZGP1, B4GAT1, C2, C3, C5, C6, C7, C8A, C8G, C9, CFB, CFH, CHGA, CHGB, CNTN1, CPB2, CPE, CST3, DCN, DKK3, DSC1, DSG1, DSP, ENPP2, F12, F2, FABP5, FAM3C, FGA, FGB, FGG, FRZB, GC, GOLIM4, GRIA4, HABP2, HRG, ITIH1, ITIH2, ITIH4, JCHAIN, JUP, KLKB1, KNG1, LRG1, LRP2, NCAM1, NPC2, NPTX1, NRCAM, NRXN3, NUCB1, OAF, ORM2, PGLYRP2, PIK3IP1, PLG, PLXNB2, PON1, QPCT, RBP3, RBP4, RELN, SERPINA1, SERPINA4, SERPINA5, SERPINA6, SERPINC1, SERPIND1, SERPINF2, SERPINI1, SPOCK1, SPOCK2, SPON1, SPP1, TIMP2, VASN, VGF, VTN, WIF1

Column: 12967_2025_6452_MOESM5_ESM.xlsx-key_proteins_verified_by_PRM-Gene_name
Genes (82): A1BG, AFM, AGT, AHSG, AMBP, ANXA2, APCS, APLP1, APLP2, APOA1, APOC3, APOH, APOL1, APP, AZGP1, B4GAT1, C2, C3, C5, C6, C7, C8A, C8G, C9, CFB, CFH, CHGA, CHGB, CNTN1, CPB2, CPE, CST3, DCN, DKK3, ENPP2, F12, F2, FABP5, FAM3C, FGA, FGB, FGG, GC, HABP2, HRG, ITIH1, ITIH2, ITIH4, JCHAIN, KLKB1, KNG1, LRG1, LRP2, NCAM1, NPC2, NRCAM, NRXN3, NUCB1, OAF, ORM2, PGLYRP2, PLG, PLXNB2, PON1, QPCT, RBP3, RBP4, RELN, SERPINA1, SERPINA4, SERPINA5, SERPINA6, SERPINC1, SERPIND1, SERPINF2, SERPINI1, SPOCK1, SPOCK2, SPON1, SPP1, VASN, VTN

Column: 12967_2025_6452_MOESM6_ESM.xlsx-NPDR_vs__non-DR-Gene_name
Genes (7): APCS, F2, FGB, FGG, KLKB1, NRXN3, SPOCK2

Column: 12967_2025_6452_MOESM6_ESM.xlsx-PDR_vs__NPDR-Gene_name
Genes (32): A1BG, AFM, AGT, AMBP, APCS, C2, C3, C6, C8A, C9, CFB, CPB2, F12, F2, GC, HABP2, HRG, ITIH4, JCHAIN, KLKB1, KNG1, LRG1, ORM2, PGLYRP2, PLG, PON1, RBP4, SERPINA1, SERPINA5, SERPIND1, SERPINF2, VTN

Column: 12967_2025_6452_MOESM7_ESM.xlsx-NPDR_vs__non-DR-Node_Name
Genes (5): APCS, F2, FGB, FGG, KLKB1

Column: 12967_2025_6452_MOESM7_ESM.xlsx-PDR_vs_NPDR-Node_Name
Genes (33): A1BG, AFM, AGT, AMBP, APCS, C2, C3, C6, C8A, C9, CFB, CPB2, F12, F2, GC, HABP2, HRG, ITIH4, JCHAIN, KLKB1, KNG1, LRG1, ORM2, PGLYRP2, PLG, PON1, RBP4, SERPINA1, SERPINA5, SERPINA6, SERPIND1, SERPINF2, VTN
